Paper: PMC9886283 (part 111 of 238)
Gene lists read by software from the paper's tables and supplementary files (Rummagene). Names were converted to human gene symbols, whatever the organism studied; row order is not kept.

Column: Table1.XLSX-target_module_dn_symbol-Unnamed_67
Caption: Click here for additional data file
Genes (2380): A2M ABCB7 ABCC5 ABCC8 ABCD1 ABCE1 ABHD10 ABHD2 ABL1 ACADSB ACAP1 ACAT2 ACBD3 ACE2 ACHE ACOT11 ACOT7 ACOX2 ACP1 ACSM5 ACSS3 ACTB ACTC1 ACTL6B ACTMAP ACTN3 ACTR1A ACTR3 ACTR8 ACVR2A ADAM10 ADAMTS1 ADAMTS6 ADAMTSL2 ADAP2 ADAR ADCY8 ADGRA2 ADGRE2 ADGRL2 ADH1C ADH5 ADO ADRA2A ADRA2C ADRB1 ADSL ADSS2 AGO2 AGO3 AGPAT4 AGPAT5 AGRN AGTPBP1 AHCY AHI1 AIFM1 AIMP1 AIMP2 AK2 AK4 AKAP1 AKAP10 AKAP17A AKAP5 AKAP7 AKIRIN1 AKR1B1 AKR1C3 AKR7A2 AKR7A3 AKT1 ALAS1 ALCAM ALDH1L1 ALDH3A1 ALDH3B1 ALDH7A1 ALG3 ALG5 ALG6 AMD1 AMMECR1 AMOT AMPH AMZ2 ANAPC1 ANGPTL2 ANKHD1 ANKRD12 ANKRD36 ANOS1 ANP32A ANP32B ANP32E ANTKMT ANXA5 ANXA7 AOAH AP1B1 AP2B1 AP2M1 AP3B2 AP3S1 AP4E1 AP5M1 APAF1 APBA2 APEH APEX1 APH1A APH1B API5 APIP APOBEC2 APOBEC3G APP APPBP2 APPL1 APRT ARCN1 AREL1 ARF1 ARFGAP2 ARFIP2 ARG2 ARGLU1 ARHGAP10 ARHGAP11A ARHGAP17 ARHGAP19 ARHGAP33 ARHGAP35 ARHGAP44 ARHGEF10 ARHGEF10L ARHGEF16 ARHGEF2 ARHGEF4 ARHGEF7 ARL1 ARL2 ARL3 ARL5A ARL6IP1 ARL6IP4 ARMC1 ARMC8 ARMCX6 ARNT2 ARPC1B ARPC3 ARPC5L ARPP19 ARPP21 ARSA ARSB ARSD ASAH1 ASAP2 ASAP3 ASB13 ASCC3 ASF1B ASH2L ASIC1 ASIC3 ASMTL ASNSD1 ASS1 ASTN2 ATF1 ATF4 ATF5 ATF6B ATG2A ATG7 ATM ATOX1 ATP11B ATP1A1 ATP1B1 ATP2B1 ATP2B3 ATP5F1D ATP5F1E ATP5IF1 ATP5MC3 ATP5MG ATP5MJ ATP5PF ATP6AP1 ATP6V0A2 ATP6V0B ATP6V0D1 ATP6V0E1 ATP6V1D ATP6V1H ATP7A ATR ATRAID AURKA AVPR1A AXL AZIN1 B2M B3GALT4 B3GAT3 B4GALT7 B4GAT1 B9D1 BAALC BACE2 BAD BAG3 BAG5 BAMBI BATF BATF3 BAZ1A BAZ1B BCAR3 BCAT1 BCAT2 BCCIP BCL2L14 BCL3 BCL7A BCL7B BCL9 BDH2 BECN1 BEST1 BHLHE40 BHMT2 BICDL1 BIN3 BIRC5 BLMH BLNK BLTP1 BLVRA BMI1 BMP5 BMPR1A BNIP3L BOP1 BORA BRAP BRCA1 BRCC3 BRD1 BRD3 BRD4 BRD8 BRSK2 BTAF1 BTBD1 BTBD2 BTBD8 BUB1B BUB3 BUD23 BZW1 C11orf24 C14orf132 C1D C1GALT1 C1QA C1QTNF1 C1orf116 C1orf35 C2CD5 C3 C5orf15 C6orf62 C8orf33 CA12 CAAP1 CACFD1 CACNA1C CACNA1H CACNG2 CAD CALCRL CALR CALU CALY CAMK1D CAMK1G CAMK2A CAMKV CAMSAP2 CAND1 CAPN11 CAPNS1 CARD10 CARF CARHSP1 CARS1 CASC3 CASK CASP1 CASP10 CAST CAT CAV1 CAV2 CBFA2T2 CBFA2T3 CBFB CBLB CBLL1 CBR1 CBR4 CBX3 CBX4 CBX5 CBX6 CCDC121 CCDC177 CCDC47 CCDC51 CCDC57 CCDC59 CCDC68 CCDC85B CCDC86 CCDC90B CCHCR1 CCIN CCL22 CCL23 CCL4 CCN2 CCNB2 CCND3 CCNH CCSER2 CCT4 CCT7 CCT8 CD1C CD2 CD22 CD2BP2 CD300C CD320 CD37 CD40 CD47 CD59 CD6 CD72 CDC20 CDC23 CDC25A CDC25B CDC25C CDC27 CDC42 CDC45 CDC5L CDC7 CDCA3 CDCA4 CDCA8 CDH16 CDH2 CDH22 CDHR1 CDIP1 CDK1 CDK11A CDK3 CDKL2 CDKN1C CDKN2AIP CDKN2C CDKN3 CEACAM6 CEBPB CELF1 CELSR1 CELSR2 CENPA CENPF CENPU CEP15 CEP164 CEP295 CEP350 CEP76 CEP85 CERS2 CES2 CFAP44 CFAP74 CHCHD3 CHD3 CHD5 CHD7 CHEK2 CHERP CHKB CHMP3 CHMP4A CHMP7 CHORDC1 CHPF CHST11 CIC CIDEC CINP CISH CKAP2 CKAP4 CKB CKMT2 CKS2 CLBA1 CLCN6 CLDN5 CLEC10A CLIC1 CLIC2 CLIC4 CLINT1 CLIP3 CLK2 CLK4 CLPB CLSTN1 CLTA CLTC CMA1 CMAS CNDP2 CNN3 CNNM1 CNOT6 CNOT7 CNOT9 CNTN2 COASY COG2 COG4 COG7 COIL COL4A1 COL4A5 COL8A2 COL9A2 COLGALT1 COMMD4 COPB2 COPS6 COPS7A COPZ1 COQ2 COQ3 COQ8A CORO1A COTL1 COX15 COX16 COX4I1 COX6A1 COX6B1 COX8A CPA4 CPD CPEB3 CPLANE1 CPNE3 CPNE6 CPSF6 CPTP CRABP2 CRB1 CRK CRMP1 CRTAM CRTAP CRY2 CRYAB CRYZ CRYZL1 CS CSAD CSDC2 CSE1L CSF1 CSF2 CSF2RB CSF3 CSK CSNK1A1 CSNK1D CSRNP2 CSRP1 CST6 CST7 CSTA CSTF1 CTBP1 CTC1 CTNND1 CTNS CTR9 CTRL CTSC CTSD CTSG CTSS CUL5 CUTA CXCL10 CYB5R1 CYBC1 CYCS CYP39A1 CYP3A4 CYP4F11 CYP4F3 CYP7B1 CYRIB CYTH2 CYTIP DAD1 DAG1 DAP DAPP1 DARS1 DAXX DAZAP1 DBF4 DBF4B DBR1 DCAF1 DCAF11 DCHS1 DCK DCLK2 DCLRE1A DCLRE1C DCPS DCTD DCTN2 DCTN6 DCTPP1 DCX DCXR DDR1 DDX1 DDX18 DDX39A DDX49 DDX50 DDX56 DECR2 DEK DENND1B DENND4A DENND4C DEPDC5 DESI1 DESI2 DGAT1 DGKG DGUOK DHFR DHRS1 DHX32 DHX40 DIDO1 DIO1 DIO3 DIPK1A DIPK2B DKK1 DKK3 DLG3 DLGAP4 DLST DMAC2 DNAAF5 DNAH17 DNAI4 DNAJA1 DNAJB4 DNAJB5 DNAJB6 DNAJC6 DNAJC7 DNMT3A DNPEP DOCK3 DOK3 DPF2 DPYSL3 DR1 DRC11 DRC3 DRICH1 DSG2 DSTYK DTL DTWD1 DTYMK DUS2 DUS4L DUSP10 DUSP11 DUSP14 DUSP4 DUSP6 DUSP8 DUT DYNC1H1 DYNC1I2 DYNC1LI1 DYNLL1 DYNLT1 DYRK1B E2F5 E4F1 EBI3 EBNA1BP2 EBP ECD ECHDC1 ECHS1 ECI2 EDC4 EDEM1 EDF1 EED EEF1A1 EEF1A2 EEF1B2 EEF1E1 EFCC1 EFEMP2 EFNB3 EFS EGFL7 EIF2AK1 EIF2B4 EIF3F EIF4B EIF4EBP1 EIF4ENIF1 EIF5 ELAVL3 ELK1 ELK3 ELMO3 ELOA ELOB ELOVL4 ELP5 EMC1 EMC3 EMC7 EML3 EML4 EMSY ENDOD1 ENDOG ENO1 EOGT EP300 EPHA2 EPHA4 EPHB3 EPRS1 ERAP1 ERBB2 ERBB4 ERG28 ERI3 ERICH1 ERN1 ERO1B ESD ESPL1 ESRRA ETFB ETS1 ETS2 ETV3 EVI2A EXOC7 EXOSC8 EXOSC9 EXT1 EXTL3 EZH2 F10 F12 FABP4 FABP5 FADS2 FAIM FAM117A FAM149A FAM162A FAM174C FAM216A FAM3A FAM50A FANCI FASTK FASTKD1 FASTKD2 FASTKD4 FAT2 FAU FBL FBLN2 FBN2 FBRS FBXL4 FBXL5 FBXO2 FBXO3 FCER1A FDFT1 FDXR FERRY3 FEZ1 FEZF2 FFAR3 FGD6 FGF1 FGF12 FGF7 FHL2 FICD FIG4 FILIP1L FKBP11 FKBP3 FKBP4 FKBP5 FKRP FLCN FLNA FLOT2 FLRT1 FLRT2 FLT1 FLT3LG FMO1 FMO5 FN1 FN3KRP FOLR1 FOSL1 FOXA2 FOXJ3 FOXO3 FPGT FPR3 FRY FSTL3 FUT1 FXN FYCO1 FZD10 FZD6 FZD7 FZD9 G3BP1 G6PC3 GABBR1 GABPB1 GABRA2 GABRA4 GABRB1 GALE GALNT11 GAP43 GATB GATD3 GCFC2 GCLM GDF10 GDF15 GDI2 GEM GET1 GFI1 GFRA2 GID4 GID8 GIN1 GINS1 GINS2 GINS3 GIT1 GJA1 GJA5 GLB1 GLRB GLRX3 GLRX5 GLT8D1 GMFB GMNN GNA13 GNAS GNAZ GNB1L GNB2 GNB5 GNG13 GNLY GNPDA1 GNPTAB GOLM1 GOLT1B GPAA1 GPALPP1 GPN3 GPNMB GPR162 GPR3 GPR63 GPR87 GPX2 GPX7 GRAMD1B GRAMD1C GRAP GRB10 GRIN1 GRK5 GRPEL1 GRWD1 GSAP GSDMB GSDME GSK3A GSS GSTM4 GSTP1 GTF2A2 GTF2E2 GTF2F1 GTF2H4 GTPBP2 GTPBP8 GYS1 GYS2 GZMA H2AC18 H2AC25 H2AJ H2BC21 HACD2 HADH HADHA HAND2 HAPLN2 HARS1 HAUS3 HAUS4 HAX1 HCFC1 HCFC2 HDAC2 HDAC9 HDGF HECTD3 HEG1 HEPH HEY1 HGD HGH1 HIGD1A HIGD2A HILPDA HIP1 HIPK2 HIVEP2 HK2 HK3 HLA-C HLA-F HLTF HMG20B HMGA2 HMGCL HMGN4 HMMR HNRNPA1 HNRNPA2B1 HNRNPDL HNRNPF HNRNPH1 HNRNPUL1 HOMER1 HOXA3 HOXB7 HOXC10 HOXC13 HOXC6 HR HRH3 HRK HSD17B10 HSD17B11 HSD17B14 HSD17B8 HSF2 HSP90AA1 HSPA14 HSPA1A HSPBAP1 HSPD1 HSPE1 HTATIP2 HTN3 HUS1 HYAL4 IARS2 IBTK ICAM3 ICAM5 ICMT IDE IDH2 IDH3G IDI1 IDUA IER3 IFI16 IFIH1 IFITM1 IFRD1 IFRD2 IFT140 IFT22 IFT70A IGF2R IGFBP2 IK IKZF3 IL10RB IL13RA2 IL1RAP IL22RA1 IL23A IL33 IL36R IL4R IL6 ILK IMP3 IMPA2 IMPDH1 IMPDH2 INF2 INPP4B INPP5B INPP5J INSR INTS14 INTS15 INTS3 INTS9 IQSEC1 IRF6 IRS2 IRX4 ISCU ISOC2 IST1 ITGA2 ITGA3 ITGA9 ITGAV ITGB5 ITIH3 ITIH5 ITM2C ITPR3 JADE1 JAG1 JAK2 JAK3 JCHAIN JMJD1C JMJD6 JPT1 KALRN KANK2 KANK3 KAT2B KAT7 KATNA1 KATNBL1 KATNIP KBTBD2 KBTBD4 KCNAB3 KCNB1 KCNH6 KCNJ3 KCNJ4 KCNJ9 KCNK5 KCNMB1 KCNMB4 KCNQ1 KCTD17 KDELR2 KDELR3 KDM2A KDM3B KDM4C KDM7A KHDRBS1 KHDRBS2 KHNYN KIAA0040 KIAA0232 KIF15 KIF17 KIF18B KIF1B KIF21B KIF23 KIF2C KIFC1 KIN KITLG KLF10 KLF13 KLF2 KLF5 KLF8 KLHDC2 KLHL26 KLK11 KLK6 KLKB1 KLRB1 KMO KRIT1 KRT10 KRT37 L3MBTL1 LAIR1 LAMA5 LAMB1 LAMC3 LAMTOR3 LAMTOR5 LANCL1 LAPTM4B LARP4 LARP6 LARS1 LARS2 LBH LBR LDB3 LDLRAD4 LEP LFNG LGALS2 LGALS3 LIG1 LILRA2 LILRA4 LILRB1 LILRB3 LILRB4 LIMD2 LIMK2 LIN7A LINS1 LIPA LLGL1 LLGL2 LMBR1L LMNA LMNB2 LMOD1 LNPEP LONRF3 LOXL2 LPAR3 LPGAT1 LRBA LRIF1 LRP5 LRRC2 LRRC59 LRRN2 LSM14A LSM3 LSM4 LSM5 LSM6 LSM8 LSS LST1 LTB4R LTBR LY6G6C LY6H LYPLA1 LYRM4 LZTR1 MACF1 MACO1 MAG MAGED1 MAGI2 MAK16 MAN2B1 MAN2B2 MAN2C1 MAP2K2 MAP2K7 MAP3K8 MAP4 MAPK7 MAPK8IP1 MAPK8IP3 MAPKAPK2 MAPRE1 MAPRE3 MARCKS MARCKSL1 MARK2 MAST1 MAST2 MAT2A MATN1 MAX MBNL1 MBOAT7 MBTD1 MC4R MCF2 MCF2L MCM10 MCM2 MCM3 MCM3AP MCMBP MCPH1 MCUR1 MDH1 MEAK7 MECP2 MED1 MED22 MED23 MED24 MED28 MEF2D MEPCE MEST METRN METTL18 METTL5 METTL8 MEX3D MFF MFSD1 MGAT3 MGAT4B MGLL MGST2 MICAL2 MICALL1 MID1 MID2 MIF MINDY1 MINDY2 MINPP1 MIOS MIS12 MKI67 MKNK1 MKNK2 MKRN2 MKS1 MLEC MMD MMP2 MNAT1 MOAP1 MOCS1 MORC4 MOSPD1 MOXD1 MPDU1 MPHOSPH9 MPP2 MPPED2 MPZL1 MRM3 MRPL12 MRPL15 MRPL19 MRPL2 MRPL20 MRPL22 MRPL23 MRPL24 MRPL3 MRPL58 MRPS11 MRPS16 MRPS2 MRPS34 MRPS7 MSMO1 MSRB2 MSX1 MTCH2 MTDH MTERF3 MTFR1 MTHFD1 MTHFD2 MTMR4 MTMR6 MTUS1 MTUS2 MUC1 MUL1 MVD MXD3 MXD4 MYBL2 MYBPH MYC MYCBP MYCL MYD88 MYDGF MYF5 MYH9 MYL6 MYLIP MYO10 MYO19 MYO1E MYOZ3 N4BP2L2 N4BP3 NAA35 NAAA NAB2 NABP1 NABP2 NACAD NAIP NALF1 NAP1L1 NAT9 NBL1 NCAM1 NCAPD2 NCAPG2 NCAPH NCAPH2 NCBP1 NCF2 NCF4 NCOA4 NCOA6 NCR3 NDC1 NDC80 NDRG4 NDUFA5 NDUFA8 NDUFB1 NDUFB11 NDUFB2 NDUFB3 NDUFB6 NDUFB7 NDUFS6 NDUFS7 NDUFS8 NDUFV2 NECAB3 NEIL3 NELFCD NENF NES NEUROD6 NFE2L2 NFIX NFKBIA NFS1 NHEJ1 NHERF2 NHLH2 NHP2 NIF3L1 NIPA2 NIPSNAP1 NIT1 NLE1 NLK NME4 NNT NOAZFP NOCT NOL11 NOL3 NOL4 NOL6 NOL8 NOLC1 NOP16 NOP56 NOTCH2 NPEPPS NPLOC4 NPM1 NPM3 NPRL3 NR1H3 NR2F6 NR5A2 NRAS NRDC NRIP1 NRL NRXN1 NRXN3 NSA2 NSDHL NSG1 NTAQ1 NUBP2 NUCKS1 NUCLEOLIN NUDCD3 NUDT1 NUDT15 NUDT3 NUDT9 NUMB NUP107 NUP153 NUP155 NUP188 NUP210 NUP37 NUP54 NUP58 NUP62 NUP85 NUP88 NUP93 NVL NXF3 NXPH3 NXPH4 OAT OAZ1 ODF2 OGFOD1 OIP5 OLFML1 OPCML OPRL1 OR10H3 OR12D2 OR12D3 ORAI3 ORC3 ORC6 ORMDL2 OSBP2 OSBPL11 OSBPL9 OSTM1 OTUB1 OXA1L OXR1 OXSM P3H4 PA2G4 PACC1 PACS2 PAFAH1B3 PAICS PAIP2B PALMD PAQR4 PARP11 PARP16 PARP2 PARP3 PAXIP1 PBK PCBD1 PCCB PCDHB6 PCGF3 PCK1 PCLAF PCM1 PCMT1 PCNA PCNP PCSK1 PCSK2 PCYT1B PDCD1LG2 PDCD5 PDCD6IP PDE4A PDE6B PDHX PDIA5 PDLIM2 PDPN PDS5A PDSS1 PEG10 PELI2 PEMT PEPD PER3 PEX19 PEX2 PEX5L PEX7 PFAS PFDN1 PFDN5 PFDN6 PFKFB1 PFKFB2 PFKP PFN1 PGAM1 PGAP3 PGAP6 PGGHG PGM1 PGM5 PGPEP1 PGRMC1 PHB1 PHB2 PHC2 PHF20 PHF20L1 PHF21A PHGDH PHIP PHYH PI4K2A PICALM PID1 PIDD1 PIGC PIGF PIGH PIGN PIGP PIGZ PIK3C2B PIK3CA PIK3CB PIK3R4 PIN1 PIP5K1A PITPNB PITPNM1 PKMYT1 PKN2 PLA2G4A PLA2G7 PLAU PLCG2 PLEKHA5 PLEKHA6 PLEKHF2 PLEKHG6 PLEKHM2 PLEKHO1 PLEKHO2 PLK1 PLN PLOD2 PLOD3 PLSCR3 PLSCR4 PLXNA1 PLXNB1 PMEPA1 PMF1 PMM1 PNISR PNO1 PNOC PNP POGLUT2 POLD1 POLE POLE2 POLE3 POLR2G POLR2H POLR2J POLR2K POLR2L POLR3C POLR3D POLR3G POLR3K POLRMT POP1 POP4 POP7 POU2F1 PPA1 PPA2 PPAT PPCS PPFIA2 PPFIA3 PPIA PPIE PPIG PPIP5K1 PPM1H PPP1CA PPP1R12B PPP1R14B PPP1R15A PPP1R16B PPP1R2 PPP1R3C PPP2R3C PPP2R5C PPP3CA PPP4C PPP4R2 PPP6R2 PPRC1 PRAF2 PRC1 PRDM1 PRDM2 PRDM4 PRDX3 PRDX4 PRICKLE3 PRIM1 PRKAB2 PRKACA PRKAR1A PRKG1 PRKX PRMT1 PRMT2 PRODH2 PROM1 PRPF39 PRPF4 PRPF8 PRPH2 PRPS2 PRR13 PRR14 PRR3 PRR36 PRRG2 PRSS8 PRUNE2 PSEN1 PSIP1 PSKH1 PSMA3 PSMA5 PSMB3 PSMB4 PSMB8 PSMC1 PSMC6 PSMD11 PSMD2 PSMD4 PSME3 PSMG1 PSMG2 PTBP1 PTDSS1 PTGES2 PTK2 PTK7 PTN PTOV1 PTP4A2 PTPN1 PTPN12 PTPN13 PTPN14 PTPN18 PTPN4 PTPRD PTPRE PTPRF PTPRH PTPRK PTPRN PTTG1 PUF60 PUM1 PUS1 PWP1 PWP2 PXN PYCARD PYGL QRSL1 QSER1 R3HCC1L RAB11FIP2 RAB11FIP3 RAB11FIP5 RAB13 RAB14 RAB17 RAB1B RAB33A RAB5A RAB5B RAB6B RAB9A RABGAP1 RAD23B RAD51 RAD51C RAD54L RAD9A RAE1 RALBP1 RALGPS1 RALY RAN RANBP1 RANBP10 RAPGEF2 RAPGEF4 RAPSN RARA RARRES2 RASA4 RB1 RBBP4 RBFOX2 RBM10 RBM15B RBM34 RBM42 RBMS2 RBMX RBPJ RBPMS RBX1 RCAN1 RCC1 RCN2 RCOR1 RECQL REEP1 RELA RER1 REX1BD RFC2 RFC3 RFC5 RFTN1 RFXAP RGS12 RGS14 RGS16 RGS17 RGS6 RHCE RHEB RHOA RHOC RIBC2 RING1 RIOX2 RIPK1 RIPOR2 RIT1 RIT2 RLF RLIG1 RMC1 RMDN3 RNASEH1 RNASEH2A RNASET2 RND3 RNF125 RNF126 RNF128 RNF167 RNF187 RNF19B RNF24 RNF31 RNF5 RNF6 RNF8 RNH1 RNMT RNPS1 ROR2 RP2 RPA1 RPA2 RPA3 RPAP2 RPH3AL RPIA RPL10 RPL15 RPL17 RPL18 RPL22 RPL23A RPL27A RPL28 RPL29 RPL31 RPL32 RPL35 RPL35A RPL36 RPL36AL RPL37A RPL38 RPL7A RPLP2 RPN1 RPP40 RPRM RPS12 RPS13 RPS14 RPS16 RPS19 RPS2 RPS23 RPS27 RPS27L RPS29 RPS3A RPS4Y1 RPS6 RPS6KC1 RPSA RRAD RRAGA RRBP1 RRM1 RRM2 RRP1B RRS1 RSAD1 RSL24D1 RSRC2 RTCB RTRAF RUVBL1 RXRA RXYLT1 S100A11 S100A13 S100A5 S100A6 S100P S1PR1 S1PR5 SACS SAR1A SAYSD1 SBNO2 SBSPON SCAMP2 SCAND1 SCARF1 SCG5 SCGB1D2 SCGN SCN3A SCN3B SCNN1A SCNN1B SCP2 SCRIB SCRN1 SCRN3 SCYL2 SDC2 SDC3 SDF4 SDHAF1 SDHB SEC11A SEC16A SEC23A SEC23IP SEC24D SEC61A1 SEC61A2 SECISBP2L SEMA3A SEMA5A SEMA6C SEPHS1 SERBP1 SERGEF SERPINB13 SERPINB4 SERPINE2 SERTAD3 SET SETDB1 SF3A1 SF3B3 SFXN1 SFXN3 SGK2 SGPL1 SGSH SH3BP2 SH3GL1 SHANK2 SHB SHCBP1 SHLD2 SHROOM2 SIAH1 SIGLEC7 SIGMAR1 SIKE1 SIPA1 SIRT3 SIRT4 SIRT6 SIT1 SKIC2 SKIC8 SKP1 SLA SLC11A2 SLC12A6 SLC12A7 SLC12A8 SLC15A1 SLC15A3 SLC16A10 SLC16A2 SLC16A4 SLC17A5 SLC19A2 SLC25A15 SLC25A17 SLC25A23 SLC25A3 SLC25A4 SLC25A46 SLC25A5 SLC25A6 SLC27A6 SLC2A10 SLC2A11 SLC2A9 SLC30A9 SLC31A1 SLC35B1 SLC35H1 SLC38A10 SLC38A2 SLC38A7 SLC39A1 SLC39A8 SLC43A3 SLC52A1 SLC67A1 SLC6A1 SLC6A12 SLC6A13 SLC6A8 SLC75A1 SLC7A1 SLC7A4 SLC8A1 SLC8A2 SLC8B1 SLC9A5 SLC9A7 SLC9D1 SLIRP SLITRK2 SLITRK3 SLK SMAD1 SMAD5 SMARCA4 SMARCAL1 SMARCB1 SMARCE1 SMC5 SMCO4 SMG5 SMPD1 SMPD2 SMPD3 SMPDL3B SNAI1 SNAPC3 SND1 SNRNP25 SNRPA SNRPA1 SNRPC SNRPD1 SNRPE SNRPF SNU13 SNUPN SNX16 SNX24 SNX27 SNX6 SORD SOSTDC1 SOWAHC SOX10 SOX12 SOX4 SP140 SPAG5 SPAG6 SPARC SPATA20 SPC25 SPDL1 SPG21 SPIDR SPIN1 SPINT1 SPOCK3 SPON1 SPOP SPR SPRED2 SPRING1 SPRY4 SPTAN1 SRCAP SREBF1 SRP54 SRP72 SRPRB SRRD SRRM1 SRRT SRSF3 SRSF6 SRSF7 SSBP3 SSNA1 SSR2 ST18 ST3GAL4 ST7 STAB1 STAC STAG1 STAG2 STAMBP STAP1 STARD5 STC1 STEEP1 STIL STK24 STK25 STMN1 STUB1 STX4 STX7 STXBP2 STYK1 SUCLA2 SUCLG2 SUMO3 SUN2 SUPT16H SUPV3L1 SUSD4 SUSD6 SUV39H1 SUZ12 SYNCRIP SYNDIG1 SYNGR1 SYNGR2 SYNM SYNPO SYNRG SYT1 TACC3 TAF2 TAF4B TAF7 TAOK2 TAOK3 TAP1 TAP2 TARBP2 TBC1D30 TBC1D5 TBC1D8B TBCA TBCB TBCCD1 TBCD TBKBP1 TBL1X TBR1 TBX1 TCEAL2 TCERG1 TCF21 TCF25 TCF4 TCIRG1 TCP11L1 TCTN3 TDG TDP1 TDP2 TEAD4 TECR TEF TEFM TENT4A TERF2IP TES TEX10 TEX264 TEX30 TFAM TFAP2A TFAP2C TFCP2L1 TFDP1 TFEB TFF3 TFG TFR2 TGFBI TGFBRAP1 THAP11 THAP12 THOC2 THOC7 THRA THSD7A TIMCC TIMELESS TIMM8A TIMM9 TIMP1 TIMP2 TIPARP TIPIN TJAP1 TK1 TKFC TKT TLE1 TLK1 TM9SF2 TM9SF3 TMBIM6 TMCO1 TMED1 TMED10 TMED2 TMED3 TMEFF1 TMEM106B TMEM109 TMEM121 TMEM127 TMEM147 TMEM158 TMEM177 TMEM230 TMEM243 TMEM39B TMEM50A TMEM53 TMEM97 TMEM9B TMPO TMUB2 TMX1 TMX2 TMX4 TNFRSF10B TNFRSF11A TNFRSF12A TNFRSF17 TNFSF13 TNIP1 TNK2 TNKS2 TOM1L1 TOMM20 TOMM22 TOMM34 TOP2A TOP2B TOR1AIP1 TOR1B TOX4 TP53AIP1 TP53BP2 TP53I11 TP73 TPCN1 TPI1 TPM1 TPO TPP1 TPST2 TPX2 TRAF4 TRAF6 TRAK2 TRAP1 TREM2 TRHDE TRIAP1 TRIB1 TRIB3 TRIM13 TRIM14 TRIM2 TRIM24 TRIM28 TRIM3 TRIM31 TRIM32 TRIM37 TRIM62 TRIP13 TRMT1 TRMT112 TRMT13 TRMT61A TRO TROAP TSC22D1 TSEN2 TSHZ2 TSKS TSLIG2 TSLIG3A TSPAN13 TSPAN14 TSPAN15 TSPAN3 TSPAN4 TSPAN6 TSPYL1 TSPYL4 TSPYL5 TSR1 TST TTC1 TTC22 TTC27 TTC3 TTC33 TTLL3 TTN TUBA1A TUBA1B TUBA8 TUBB TUBB4B TUBB6 TUFM TULP3 TUSC3 TWF2 TWSG1 TXLNA TXN TXNDC15 TXNL4A TXNRD1 TYMS U2AF2 UAP1 UAP1L1 UBA3 UBA5 UBA52 UBA7 UBE2A UBE2C UBE2D2 UBE2S UBE2Z UBE3B UBE3C UCHL1 UFM1 UGCG UMPS UNC50 UNG UPF2 UPF3A UPK1A UPP1 UQCRC1 UQCRQ URM1 USP1 USP21 USP27X USP34 USP46 USP48 USP49 USP7 UTP6 UXT VAMP1 VAPA VAT1 VAV1 VCP VCPIP1 VDAC1 VGLL4 VIP VPS13C VPS28 VPS35 VPS39 VPS51 VPS9D1 VRK1 VSIG10 VSIG4 VWA1 VWF WAPL WARS2 WASF1 WBP4 WDHD1 WDR1 WDR12 WDR26 WDR3 WDR43 WDR55 WDR7 WDR70 WDR74 WDTC1 WNT4 WNT6 WWC2 WWTR1 XAF1 XBP1 XPNPEP1 XPNPEP3 XPO1 XPO6 XPO7 XPOT XYLT1 YBX3 YKT6 YLPM1 YPEL5 YRDC YTHDC1 YTHDF2 YTHDF3 YWHAE ZBTB22 ZBTB3 ZC2HC1C ZCCHC24 ZDHHC24 ZDHHC4 ZDHHC6 ZFP2 ZFP36 ZFP64 ZFYVE26 ZKSCAN4 ZKSCAN8 ZMYM1 ZNF106 ZNF117 ZNF132 ZNF134 ZNF136 ZNF154 ZNF165 ZNF175 ZNF195 ZNF215 ZNF222 ZNF224 ZNF226 ZNF232 ZNF234 ZNF235 ZNF253 ZNF292 ZNF335 ZNF33B ZNF34 ZNF343 ZNF354A ZNF391 ZNF395 ZNF415 ZNF423 ZNF428 ZNF440 ZNF444 ZNF451 ZNF460 ZNF510 ZNF574 ZNF609 ZNF654 ZNF672 ZNF688 ZNF706 ZNF75D ZNF768 ZNF771 ZNF821 ZNHIT3 ZWILCH ZWINT ZZZ3
